Paper: PMC7264084
Gene lists read by software from the paper's tables and supplementary files (Rummagene). Names were converted to human gene symbols, whatever the organism studied; row order is not kept.

Column: v1.xml-Table_1-Gene_Symbol
Genes (5): EPAS1 FSTL3 IGFBP1 LAIR2 SEMA3C
